Source: Rummagene, which extracts columns of genes from supplementary tables. Genes are given as human symbols even where the study used another organism, and not in the table's order.

Genes (12): CD28, CD8A, CCR7, CD4, CD14, CTLA4, CD27, B3GAT1, CD19, SELL, FAS, IL7R
Column: Table_1.DOCX-2-Marker
Caption: of an active or recent invasive infection with M. avium complex or M. abscessus (**Supplemental Table 1**)  Click here for additional data file

Genes (5): IKBKG, IL12RB1, NFKB1, GATA2, IFNGR1
Column: Table_1.DOCX-5-Donor
Caption: of an active or recent invasive infection with M. avium complex or M. abscessus (**Supplemental Table 1**)  Click here for additional data file

Paper: PMC6450173
